Paper: PMC8053199
Source: Rummagene, which extracts columns of genes from supplementary tables. Genes are given as human symbols even where the study used another organism, and not in the table's order.

Column: 41398_2021_1348_MOESM5_ESM.xlsx-Table_S1-Unnamed_3
Caption: caudate nucleus and spinal cord (β [SE] = 0.043 [0.008], P = 7.76 × **1**)  Supplementary tables
Genes (22): AMT BTN3A2 BTN3A3 C4A CCDC71 CCHCR1 CYP21A2 DDAH2 GNL3 GPX1 HLA-C HLA-DMA ITIH4 LRFN5 MICB NCKIPSD PEBP1 POGZ PRSS16 STK24 ZNF184 ZSCAN31

Column: 41398_2021_1348_MOESM5_ESM.xlsx-Table_S2-Table_S2_Functional_enrichment_analysis_of_the_identified_genes_in_different_brain_regions
Caption: caudate nucleus and spinal cord (β [SE] = 0.043 [0.008], P = 7.76 × **1**)  Supplementary tables
Genes (26): A1BG AMT BTN3A2 BTN3A3 C4A CCDC71 CCHCR1 CYP21A2 DDAH2 GNL3 GPX1 HLA-C HLA-DMA ITIH4 LRFN5 MICB NAT1 NCKIPSD PEBP1 POGZ PRSS16 SERPINA3 STK24 TEAD1 ZNF184 ZSCAN31

Column: 41398_2021_1348_MOESM5_ESM.xlsx-Table_S3-Unnamed_1; 41398_2021_1348_MOESM5_ESM.xlsx-Table_S3-Unnamed_2
Caption: caudate nucleus and spinal cord (β [SE] = 0.043 [0.008], P = 7.76 × **1**)  Supplementary tables
Genes (53): AMT B3GLCT BAG6 BTN3A1 BTN3A2 BTN3A3 C1QTNF4 C4A CC2D2A CCDC71 CD40 CDC42BPA CDH9 CHMP3 COQ8A DDAH2 ESYT2 FRAT2 GLTP GNL3 GSDME GUF1 H4C3 HLA-B HLA-C HLA-DMA HLA-DMB KLC1 LRFN5 LY6G5B MED24 MICA NEGR1 OR2B8 POGZ PRMT6 PRSS16 PSEN2 PSMB4 RERE SELENOP SFMBT1 SLC12A5 SLC27A5 SLC30A9 THUMPD3 XRCC3 ZBTB45 ZCCHC2 ZDHHC8 ZNF165 ZNF184 ZNF584

Column: 41398_2021_1348_MOESM5_ESM.xlsx-Table_S4-Table_S4_Functional_enrichment_analysis_of_the_identified_genes_in_brain-eMeta
Caption: caudate nucleus and spinal cord (β [SE] = 0.043 [0.008], P = 7.76 × **1**)  Supplementary tables
Genes (57): A1BG A2M AMT B3GLCT BAG6 BTN3A1 BTN3A2 BTN3A3 C1QTNF4 C4A CC2D2A CCDC71 CD40 CDC42BPA CDH9 CHMP3 COQ8A DDAH2 ESYT2 FRAT2 GLTP GNL3 GSDME GUF1 H4C3 HLA-B HLA-C HLA-DMA HLA-DMB KLC1 LRFN5 LY6G5B MED24 MICA NEGR1 OR2B8 POGZ PRMT6 PRSS16 PSEN2 PSMB4 RERE SELENOP SERPINA3 SFMBT1 SLC12A5 SLC27A5 SLC30A9 TEAD1 THUMPD3 XRCC3 ZBTB45 ZCCHC2 ZDHHC8 ZNF165 ZNF184 ZNF584
